Paper: PMC5558185
Gene lists read by software from the paper's tables and supplementary files (Rummagene). Names were converted to human gene symbols, whatever the organism studied; row order is not kept.

Column: 12864_2017_3910_MOESM2_ESM.xlsx-Sheet1-known_causal_gene
Caption: We have tested and benchmarked PDR with **2**  This table lists the detailed results used for benchmarking and comparison analysis. In particular, for all 27 patient cases it shows the observed clinical phenotypes used as input, as well as all corresponding previously known causal genes. It also shows ranking of causal genes in PDR (after running analyses in Ingenuity Variant Analysis taking whole genome data as input), the corresponding disease inferred by PDR, and causal variant properties. For comparison, the rank of the causal gene obtained from Phenolyzer is also shown. (XLSX 34 kb)
Genes (26): EVC2 PLEKHG5 GATA4 FOXL1 COQ6 FLNA MYH6 EP300 NOTCH1 DCHS1 NIPBL MLXIPL CREBBP FGFR2 NODAL HSD17B4 PLCB4 TMEM231 COL2A1 NOTCH2 TGIF1 CHD7 CITED2 NPC1 GLI3 MYH7
